Paper: PMC7710626
Gene lists read by software from the paper's tables and supplementary files (Rummagene). Names were converted to human gene symbols, whatever the organism studied; row order is not kept.

Column: NIHMS1619686-supplement-Supplementary_tables.xlsx-Table_S3-Unnamed_9
Caption: and 7 cases with candidate gene test (1 of 7 also had exome sequencing) (**Table S1**)
Genes (548): CHFR, PHETA1, NLK, RAB3GAP1, SRGAP2, ITGB3, EPOP, KATNIP, PABPC4, ZNF25, SEC24A, PMS2, B3GNT9, CDC42BPG, NADSYN1, ZNF362, TTC21B, TMC6, LRRC10B, BTBD1, COL5A1, SLC29A4, STAG2, TGM6, DDX60, CHTF18, KLF16, VILL, TMEM63B, TLL1, RND3, DIPK1B, ARHGEF40, ANKRD30A, PRR14, STARD3, UBQLN3, KCTD6, ALG1, OSBPL11, HGD, MKNK1, AR, MALT1, GAK, TMEM259, RFC4, P3H1, MEIS2, EXOSC7, FOXP4, DDX54, SEC16A, ACP5, GALK1, NLRP5, PCNA, ARHGEF17, ZC3H4, KIF26A, AAK1, NEU4, HTR4, CASC3, SPEF2, FBRSL1, ENTREP1, TTLL11, RABGGTB, BAG2, EYS, A2M, CHD5, HSPG2, ATAD3A, SELENON, PFAS, SCEL, NR2F6, TAOK2, MYH14, SRC, HSPB8, ABHD14B, TRMO, H3C3, MEGF8, SPAM1, KIAA0319L, LGI4, CSGALNACT2, SMIM5, RAF1, SLK, AGXT, COG8, LONP1, PADI3, SRSF1, MTIF2, TAF5L, ANKS1A, ZBTB18, ZFPM1, GJA4, DLST, RASAL3, SCYL2, PAK5, DPYSL2, PFKL, C1GALT1, DENND6B, PRR12, AKR7A2, USP9X, MYO9A, RHOBTB1, RNF19B, ZKSCAN4, ZNF598, PTCD1, ALMS1, CACNA1S, BAIAP2, NACC2, TIMP4, TMED8, NACC1, FMR1, CDK5RAP2, MINDY4B, SCARB1, HDAC9, DMD, SPTB, ZFP42, KRT14, KPLCE, RAI1, CLEC1A, CDK11A, SLC4A1, ABCC9, LRRC4B, CDC42BPB, KPNA1, SUOX, MED15, BAIAP3, PEX6, HS3ST6, EDEM3, ALDH1B1, RIPOR2, PXMP4, IGSF10, AMFR, WDFY3, TNKS, FANCD2, SETD1A, WT1, TGM5, BMX, ABCC4, TFEB, LNPK, TMCC3, GAS2L2, CAPN10, FNDC10, UBA1, ITGB7, KDM5B, ABR, CRY1, UNC80, NUDCD2, ATP8B4, CALD1, TMPRSS2, RB1CC1, STOML3, CCDC87, MAEA, SECTM1, HMX2, RPL7, AASS, INTS4, TMCC1, PLPP6, PCNX3, KIAA0319, CHUK, TAS1R3, OTP, HNRNPC, KBTBD6, KIAA1958, NPRL3, EML5, TRAF7, CTCF, ANKRD11, EXD2, GHITM, FSCN1, FRAS1, CLYBL, RTN3, VWA5A, ZFYVE26, ZNF766, PWWP3B, PTPN14, ZC3H7B, MLLT6, BRCA2, B3GALNT1, ITGB4, L1TD1, CCBE1, PHF23, FAM13B, LRRC3, FPGT, F2, AACS, SEPSECS, NELL2, ECT2, IFI44L, UBAP2L, GTF3C4, KALRN, TFCP2L1, ZNF792, FNDC1, CARNS1, PCLO, IVD, ATP8A1, IL36R, ICE2, ZFPM2, COL2A1, NUTM2B, DENND5B, ACSF3, PNP, MIB2, MED16, RSKR, PIK3R4, HSPA8, ATF7, TBC1D32, ADSS2, GPC1, FCHO1, ACOXL, PKD1, SH3D19, RLF, KIFC2, DNMT1, USP35, GABRA3, PHKB, SPEN, EZHIP, RUVBL2, MYO1G, PTPN12, PLAUR, CD4, CPAMD8, ANO2, SLC6A12, NYAP1, DZIP1L, SMC4, TGFBR3L, ABLIM2, FAM13C, SMARCA2, PIEZO1, CLHC1, QKI, NDRG4, TMPRSS9, LYSMD3, NDST2, CCDC80, TPR, BAMBI, TPD52L2, ATP13A5, BOD1L1, MED24, CREBL2, EPPK1, PXDNL, SSBP4, CPT1A, CACNA1G, PLEKHH2, SPG11, H3C2, COL4A2, MAMDC4, EMX2, OLFM3, ALOX12B, DMXL1, KDM4A, C22orf31, OLAH, PELP1, TTC3, HHIP, CFAP46, ATXN7L3, NT5C1B, YY1AP1, FUT4, HSPA13, SCAF4, SH3RF1, FLT1, ORC1, MYO16, ADPRHL1, FLNA, PTPN11, CUL7, CIC, HTT, TTN, ADNP, PGAM5, GPR68, IFT140, GABRE, SIN3A, SPRY1, POLE, ORM1, RAPGEF1, TULP2, NHSL1, PCDH15, MYBBP1A, CSTF2, PPP1R10, WDR37, AP1M2, MYRF, ADAP1, CDO1, ALYREF, CROCC, NAA25, EBAG9, CYBC1, EIF4G3, TLR10, F13B, PPP1R12A, TUBA4A, PPL, SPAG16, ATOSB, STIP1, TGM7, SHPRH, ZNF443, GBX1, NCOR1, WDR86, ADAM7, UPK3B, NSD1, TMEM200C, ZNF292, ALDH9A1, ALK, RNF43, ZHX3, SRD5A3, SPTA1, TTK, ARHGAP9, DCDC2, TRPC4, UGGT1, L1CAM, PCDHGA7, CCDC183, CACNA2D3, IL7R, HSP90AA1, TKFC, ADGRB2, HEATR5B, UNC13C, SLC2A9, PTGES2, TTYH1, ZNF335, HHLA2, HOXB3, NOL4L, KMT2B, DIAPH1, ZNF638, SMO, ACOT7, TMEM70, HAUS1, FREM3, IGSF9B, SLC26A8, ZNF605, COPE, TXNDC8, SORL1, CATSPER4, TM9SF3, PARP4, SYNM, OBSCN, GPSM1, CCDC77, NFATC4, PEAR1, ZMIZ2, GGT1, TNFRSF21, GMIP, FEM1C, LRFN2, ZNF446, PTTG1, PAN3, SYNPO, FRMD6, MINAR1, TNS2, ZSWIM1, JAK2, AP5Z1, ZNF707, ZNF585A, UTRN, KMT5C, ELL, ASB13, MAP3K1, COL12A1, SACK1H, BCL11B, DTHD1, PHKA1, ZBED8L, KYNU, FAT3, SRGAP3, ZIM3, MIPOL1, ALS2, PYM1, MROH9, NOTCH1, MISP, MIDEAS, TCIM, ZNF331, COL11A1, LAMA1, NR4A3, FAT4, PRKCI, ARHGEF18, SPTBN1, ARFGEF2, RTKN, SUPT20H, ZFHX3, TLN1, STK10, NR2F2, TPSG1, LRRC75B, GATA4, ENGASE, MYO1C, MAPK8IP3, XIRP1, CASD1, AGO1, RPGRIP1L, TUBB1, SLITRK6, BNC1, UBE2J1, MYT1L, RCAN3, FRMPD1, HACD1, TBX19, PTX4, HSD17B10, AHNAK, ROBO4, CAMK4, SALL3, AP1G1, DIP2C, PCDHA13, HGFAC, NCAM1, PLD1, DHX58, PCBD2, ZNF74, PDK2, CSRP2, IGSF3, FOXP1, VWC2, SLC12A7, LAMA5, TRRAP, PRKACB, DIDO1, RAD54B, GFOD2, TMEM175, IL17RA, URB1, SAMD9L, HUWE1, SORBS1, P4HA1, NLRP12
